Paper: PMC13696682
Source: Rummagene, which extracts columns of genes from supplementary tables. Genes are given as human symbols even where the study used another organism, and not in the table's order.

Column: 41698_2026_1560_MOESM1_ESM.pdf-8-Unnamed_0
Genes (9): CTNNB1, DNMT3A, EGFR, GNAS, HNF1A, IDH1, NF1, STK11, TP53
